Paper: PMC11583555
Source: Rummagene, which extracts columns of genes from supplementary tables. Genes are given as human symbols even where the study used another organism, and not in the table's order.

Column: 40246_2024_Article_659.nxml-Table_2-Gene
Genes (11): ASTN2, CACNA1A, CAMSAP1, DCHS1, FAT1, FBXO42, GTF3C5, PIGG, R3HDM1, SCN10A, SLC38A11

Column: 40246_2024_659_MOESM4_ESM.xlsx-endeavour_priorization-gene
Genes (206): ABCA5, ABCB5, ABCC3, ADGRV1, AMOTL2, ARHGAP31, ARID3C, ARL2, ASTN2, ATP8B1, ATXN7L3, B3GNT7, BLTP3B, BSN, CACNA1A, CACNA1B, CACNA1G, CACNA1H, CAMSAP1, CARD11, CASR, CCDC112, CCDC77, CCDC88C, CCT6B, CDK11B, CDK15, CDX2, CENPK, CHCHD7, CHDH, CHTF18, CKAP4, CLEC4F, CLSTN3, CNTN6, COL4A3, COL7A1, COX10, CPLX4, CRNKL1, CSNK1G3, CYP2C18, DCHS1, DCHS2, DENND6B, DFFA, DLC1, DNAH10, DNAH11, DNAI2, DTNBP1, ECD, EDEM3, EEF1A2, EFHC1, EML4, EML6, EPHB1, EPM2A, FAM13C, FAP, FAT1, FBXO38, FBXO42, FDXR, FHL2, FNDC7, FREM1, GABRA1, GABRB3, GABRG2, GBF1, GGH, GIPR, GRIA4, GRIK1, GTF3C5, GTPBP8, HGS, HPN, HTR3B, IFT122, IGF2BP3, JRK, KCNJ14, KCNQ2, KCNQ3, KCTD10, KDM3B, KRT38, LAMA3, LAMB1, LAPTM4B, LENG9, LIFR, LMTK3, LRP1, LRP1B, MCCC1, ME2, MEGF8, MGAM2, MINDY2, MMP26, MRPL12, MRPL4, MTRFR, MYH2, MYO5B, MYOF, MZB1, NCKAP5, NEIL3, NFE2L2, NFKBIB, NLGN2, NLRP5, NOAZFP, NOP58, NRG2, OR4A16, OR4K1, OR51A4, OR5T3, OR8B3, OR9A4, OTOF, P3H2, PCDH7, PCDHAC1, PCDHB3, PCDHGA2, PCSK6, PDE6C, PGM2, PHF24, PIGG, PIK3CG, PITPNM2, PITRM1, PIWIL3, PKD1L2, PLEKHA1, PLEKHF1, PPARGC1A, PPP4R1, PRDM4, PRR30, PSD, QSOX2, RAET1G, RBM19, RBM47, RCE1, RFX7, RNF139, RNF32, SCAF1, SCN10A, SDR42E1, SEL1L3, SERINC3, SERPINB2, SIGLEC1, SLC12A5, SLC22A31, SLC2A1, SLC2A8, SLC35D4, SLC38A11, SLIT3, SNX25, SORCS3, SPAG4, SPATA9, SPEN, SPINK5, SPMIP7, SUSD2, SV2A, SYT12, TAPBPL, TBCD, TBX3, TIMELESS, TMA16, TMC8, TMEM117, TMEM14B, TNN, TRMT1, TSPYL6, TTN, TUSC1, UBR5, UNC13D, UNC79, URB1, WWC1, ZBED8, ZCCHC8, ZNF177, ZNF212, ZNF766, ZRANB3

Column: 40246_2024_659_MOESM5_ESM.xlsx-candidate_genes-gene
Genes (176): ABCA5, ABCB5, ABCC3, AMOTL2, ARHGAP31, ARID3C, ARL2, ATP8B1, ATXN7L3, B3GNT7, BLTP3B, CACNA1A, CARD11, CCDC112, CCDC77, CCDC88C, CCT6B, CDK11B, CDK15, CDX2, CENPK, CHCHD7, CHDH, CHTF18, CKAP4, CLEC4F, CLSTN3, CNTN6, COL7A1, COX10, CPLX4, CRNKL1, CSNK1G3, CYP2C18, DCHS1, DCHS2, DENND6B, DFFA, DLC1, DNAH10, DNAH11, DNAI2, DTNBP1, ECD, EDEM3, EML6, EPHB1, EPM2A, FAM13C, FAP, FAT1, FBXO38, FBXO42, FDXR, FHL2, FNDC7, FREM1, GBF1, GGH, GIPR, GTPBP8, HGS, HPN, HTR3B, IFT122, IGF2BP3, KCNJ14, KCTD10, KDM3B, KRT38, LAMA3, LAMB1, LAPTM4B, LENG9, LIFR, LMTK3, LRP1, LRP1B, MCCC1, MEGF8, MGAM2, MINDY2, MMP26, MRPL12, MRPL4, MTRFR, MYH2, MYO5B, MYOF, MZB1, NEIL3, NFE2L2, NFKBIB, NLRP5, NOAZFP, NOP58, NRG2, OR4A16, OR4K1, OR51A4, OR5T3, OR8B3, OR9A4, OTOF, P3H2, PCDHAC1, PCDHB3, PCDHGA2, PCSK6, PDE6C, PGM2, PHF24, PIGG, PIK3CG, PITPNM2, PITRM1, PIWIL3, PKD1L2, PLEKHA1, PLEKHF1, PPARGC1A, PPP4R1, PRDM4, PRR30, PSD, QSOX2, RAET1G, RBM19, RBM47, RCE1, RFX7, RNF139, RNF32, SCAF1, SCN10A, SDR42E1, SEL1L3, SERINC3, SERPINB2, SLC22A31, SLC2A8, SLC35D4, SLC38A11, SLIT3, SNX25, SORCS3, SPAG4, SPATA9, SPEN, SPINK5, SPMIP7, SUSD2, SYT12, TAPBPL, TBCD, TBX3, TIMELESS, TMA16, TMC8, TMEM117, TMEM14B, TNN, TRMT1, TSPYL6, TTN, TUSC1, UBR5, UNC13D, URB1, WWC1, ZBED8, ZCCHC8, ZNF177, ZNF212, ZNF766, ZRANB3

Column: 40246_2024_659_MOESM5_ESM.xlsx-candidate_genes-ensg
Genes (168): ABCA5, ABCB5, ABCC3, AMOTL2, ARHGAP31, ARID3C, ARL2, ATP8B1, ATXN7L3, B3GNT7, BLTP3B, CACNA1A, CARD11, CCDC112, CCDC77, CCDC88C, CCT6B, CDK11B, CDK15, CDX2, CENPK, CHCHD7, CHDH, CHTF18, CKAP4, CLEC4F, CNTN6, COL7A1, COX10, CPLX4, CRNKL1, CSNK1G3, CYP2C18, DCHS1, DENND6B, DFFA, DLC1, DNAH11, DNAI2, DTNBP1, ECD, EDEM3, EML6, EPHB1, EPM2A, FAM13C, FAP, FAT1, FBXO38, FBXO42, FDXR, FHL2, FNDC7, FREM1, GBF1, GGH, GIPR, GTPBP8, HGS, HPN, HTR3B, IFT122, IGF2BP3, KCNJ14, KCTD10, KDM3B, KRT38, LAMA3, LAMB1, LAPTM4B, LIFR, LMTK3, LRP1, LRP1B, MCCC1, MEGF8, MINDY2, MMP26, MRPL12, MRPL4, MTRFR, MYH2, MYO5B, MYOF, MZB1, NEIL3, NFE2L2, NLRP5, NOAZFP, NOP58, NRG2, OR4A16, OR4K1, OR51A4, OR8B3, OR9A4, OTOF, P3H2, PCDHAC1, PCDHB3, PCDHGA2, PCSK6, PDE6C, PGM2, PHF24, PIGG, PIK3CG, PITPNM2, PITRM1, PIWIL3, PKD1L2, PLEKHA1, PLEKHF1, PPARGC1A, PPP4R1, PRDM4, PRR30, PSD, QSOX2, RAET1G, RBM19, RBM47, RCE1, RFX7, RNF139, RNF32, SCAF1, SCN10A, SDR42E1, SEL1L3, SERINC3, SERPINB2, SLC22A31, SLC2A8, SLC35D4, SLC38A11, SLIT3, SNX25, SORCS3, SPAG4, SPATA9, SPEN, SPINK5, SPMIP7, SUSD2, SYT12, TAPBPL, TBX3, TIMELESS, TMA16, TMC8, TMEM117, TMEM14B, TNN, TRMT1, TSPYL6, TTN, TUSC1, UBR5, UNC13D, URB1, WWC1, ZBED8, ZCCHC8, ZNF177, ZNF212, ZNF766, ZRANB3

Column: 40246_2024_659_MOESM7_ESM.xlsx-candidate_genes-gene
Genes (183): ABCA5, ABCB5, ABCC3, AMOTL2, ARHGAP31, ARID3C, ARL2, ASTN2, ATP8B1, ATXN7L3, B3GNT7, BLTP3B, CACNA1A, CAMSAP1, CARD11, CCDC112, CCDC77, CCDC88C, CCT6B, CDK11B, CDK15, CDX2, CENPK, CHCHD7, CHDH, CHTF18, CKAP4, CLEC4F, CLSTN3, CNTN6, COL4A3, COL7A1, COX10, CPLX4, CRNKL1, CSNK1G3, CYP2C18, DCHS1, DCHS2, DENND6B, DFFA, DLC1, DNAH10, DNAH11, DNAI2, DTNBP1, ECD, EDEM3, EML4, EML6, EPHB1, EPM2A, FAM13C, FAP, FAT1, FBXO38, FBXO42, FDXR, FHL2, FNDC7, FREM1, GBF1, GGH, GIPR, GTF3C5, GTPBP8, HGS, HPN, HTR3B, IFT122, IGF2BP3, KCNJ14, KCTD10, KDM3B, KRT38, LAMA3, LAMB1, LAPTM4B, LENG9, LIFR, LMTK3, LRP1, LRP1B, MCCC1, MEGF8, MGAM2, MINDY2, MMP26, MRPL12, MRPL4, MTRFR, MYH2, MYO5B, MYOF, MZB1, NCKAP5, NEIL3, NFE2L2, NFKBIB, NLRP5, NOAZFP, NOP58, NRG2, OR4A16, OR4K1, OR51A4, OR5T3, OR8B3, OR9A4, OTOF, P3H2, PCDHAC1, PCDHB3, PCDHGA2, PCSK6, PDE6C, PGM2, PHF24, PIGG, PIK3CG, PITPNM2, PITRM1, PIWIL3, PKD1L2, PLEKHA1, PLEKHF1, PPARGC1A, PPP4R1, PRDM4, PRR30, PSD, QSOX2, RAET1G, RBM19, RBM47, RCE1, RFX7, RNF139, RNF32, SCAF1, SCN10A, SDR42E1, SEL1L3, SERINC3, SERPINB2, SIGLEC1, SLC22A31, SLC2A8, SLC35D4, SLC38A11, SLIT3, SNX25, SORCS3, SPAG4, SPATA9, SPEN, SPINK5, SPMIP7, SUSD2, SYT12, TAPBPL, TBCD, TBX3, TIMELESS, TMA16, TMC8, TMEM117, TMEM14B, TNN, TRMT1, TSPYL6, TTN, TUSC1, UBR5, UNC13D, URB1, WWC1, ZBED8, ZCCHC8, ZNF177, ZNF212, ZNF766, ZRANB3

Column: 40246_2024_659_MOESM7_ESM.xlsx-candidate_genes-ensg
Genes (175): ABCA5, ABCB5, ABCC3, AMOTL2, ARHGAP31, ARID3C, ARL2, ASTN2, ATP8B1, ATXN7L3, B3GNT7, BLTP3B, CACNA1A, CAMSAP1, CARD11, CCDC112, CCDC77, CCDC88C, CCT6B, CDK11B, CDK15, CDX2, CENPK, CHCHD7, CHDH, CHTF18, CKAP4, CLEC4F, CNTN6, COL4A3, COL7A1, COX10, CPLX4, CRNKL1, CSNK1G3, CYP2C18, DCHS1, DENND6B, DFFA, DLC1, DNAH11, DNAI2, DTNBP1, ECD, EDEM3, EML4, EML6, EPHB1, EPM2A, FAM13C, FAP, FAT1, FBXO38, FBXO42, FDXR, FHL2, FNDC7, FREM1, GBF1, GGH, GIPR, GTF3C5, GTPBP8, HGS, HPN, HTR3B, IFT122, IGF2BP3, KCNJ14, KCTD10, KDM3B, KRT38, LAMA3, LAMB1, LAPTM4B, LIFR, LMTK3, LRP1, LRP1B, MCCC1, MEGF8, MINDY2, MMP26, MRPL12, MRPL4, MTRFR, MYH2, MYO5B, MYOF, MZB1, NCKAP5, NEIL3, NFE2L2, NLRP5, NOAZFP, NOP58, NRG2, OR4A16, OR4K1, OR51A4, OR8B3, OR9A4, OTOF, P3H2, PCDHAC1, PCDHB3, PCDHGA2, PCSK6, PDE6C, PGM2, PHF24, PIGG, PIK3CG, PITPNM2, PITRM1, PIWIL3, PKD1L2, PLEKHA1, PLEKHF1, PPARGC1A, PPP4R1, PRDM4, PRR30, PSD, QSOX2, RAET1G, RBM19, RBM47, RCE1, RFX7, RNF139, RNF32, SCAF1, SCN10A, SDR42E1, SEL1L3, SERINC3, SERPINB2, SIGLEC1, SLC22A31, SLC2A8, SLC35D4, SLC38A11, SLIT3, SNX25, SORCS3, SPAG4, SPATA9, SPEN, SPINK5, SPMIP7, SUSD2, SYT12, TAPBPL, TBX3, TIMELESS, TMA16, TMC8, TMEM117, TMEM14B, TNN, TRMT1, TSPYL6, TTN, TUSC1, UBR5, UNC13D, URB1, WWC1, ZBED8, ZCCHC8, ZNF177, ZNF212, ZNF766, ZRANB3
